Paper: PMC5108500
Gene lists read by software from the paper's tables and supplementary files (Rummagene). Names were converted to human gene symbols, whatever the organism studied; row order is not kept.

Column: dddt-10-3673.nxml--Variables
Caption: the patients younger than 50 years vs those over 50 years are listed in **Table 4**  Immunophenotype in patients <50 vs ≥50 years<50 yearsCD38CD138CD56CXCR4CD20CD117CD9CD28CD200
Genes (8): CD200 CD28 CD38 CD9 CXCR4 KIT NCAM1 SDC1
